Paper: PMC9030540
Source: Rummagene, which extracts columns of genes from supplementary tables. Genes are given as human symbols even where the study used another organism, and not in the table's order.

Column: ijms-23-04211.nxml--Driver_Alteration
Genes (9): ALK BRAF HRAS MAP2K1 MAP3K8 MET NTRK3 RET ROS1
